Paper: PMC8256842
Gene lists read by software from the paper's tables and supplementary files (Rummagene). Names were converted to human gene symbols, whatever the organism studied; row order is not kept.

Column: Table_2.xlsx-Sheet1-Supplementary_table_2_The_expression_of_metabolism_related_genes_in_STAD_from_GEO_GSE84437
Caption: MRGs overlapped between the TCGA ( Supplementary Table 1 ) and GEO groups ( **Supplementary Table 2**)  Click here for additional data file
Genes (882): AACS, AADAT, AANAT, ABAT, ACAA1, ACAA2, ACACA, ACACB, ACADL, ACADM, ACADS, ACADSB, ACADVL, ACAT1, ACAT2, ACHE, ACMSD, ACO1, ACO2, ACOT12, ACOX1, ACOX3, ACP1, ACP2, ACP3, ACP5, ACP6, ACSL1, ACSL3, ACSL4, ACSL5, ACSL6, ACSM1, ACSM2A, ACSM3, ACSM4, ACSM5, ACSS1, ACSS2, ACSS3, ACY1, ACY3, ACYP1, ACYP2, ADA, ADCY1, ADCY2, ADCY3, ADCY4, ADCY5, ADCY6, ADCY7, ADCY8, ADCY9, ADH1A, ADH1B, ADH1C, ADH4, ADH5, ADH6, ADH7, ADI1, ADK, ADO, ADSL, ADSS1, ADSS2, AFMID, AGK, AGL, AGMAT, AGPAT1, AGPAT2, AGPAT3, AGPAT4, AGPS, AGXT, AGXT2, AHCY, AHCYL1, AHCYL2, AK1, AK2, AK3, AK5, AK7, AKR1A1, AKR1B1, AKR1B10, AKR1C1, AKR1C2, AKR1C3, AKR1C4, ALAD, ALAS1, ALAS2, ALDH18A1, ALDH1A1, ALDH1A2, ALDH1A3, ALDH1B1, ALDH2, ALDH3A1, ALDH3A2, ALDH3B1, ALDH3B2, ALDH4A1, ALDH5A1, ALDH6A1, ALDH7A1, ALDH9A1, ALDOA, ALDOB, ALDOC, ALLC, ALOX12, ALOX12B, ALOX15, ALOX15B, ALOX5, AMD1, AMDHD1, AMDHD2, AMPD1, AMPD2, AMPD3, AMT, AMY1A, AMY1B, AMY1C, AMY2A, AMY2B, ANPEP, AOC2, AOC3, AOX1, APIP, APRT, ARG1, ARG2, ARSA, ASAH1, ASAH2, ASL, ASMT, ASNS, ASPA, ASS1, ATIC, B4GALT1, B4GALT2, B4GALT6, BAAT, BDH1, BDH2, BHMT, BLVRA, BLVRB, BPNT1, BST1, CA1, CA12, CA13, CA14, CA2, CA3, CA4, CA5A, CA5B, CA6, CA7, CA8, CA9, CAD, CANT1, CAT, CBR1, CBR3, CBS, CD38, CDA, CDIPT, CDO1, CDS1, CDS2, CEL, CERK, CES1, CES2, CHAT, CHDH, CHIA, CHKA, CHKB, CHPT1, CHST11, CHST12, CHST13, CKB, CKM, CKMT1A, CKMT1B, CKMT2, CMAS, CMPK1, CMPK2, CNDP1, COMT, COX10, COX15, CP, CPS1, CPT1A, CPT1B, CPT1C, CPT2, CRLS1, CS, CSAD, CTH, CTPS2, CYB5R1, CYB5R3, CYP1A1, CYP1A2, CYP1B1, CYP26A1, CYP26B1, CYP26C1, CYP2A13, CYP2A6, CYP2A7, CYP2B6, CYP2C18, CYP2C19, CYP2C8, CYP2C9, CYP2D6, CYP2E1, CYP2F1, CYP2J2, CYP2S1, CYP2U1, CYP3A4, CYP3A43, CYP3A5, CYP3A7, CYP4A11, CYP4A22, CYP4F2, CYP4F3, DAO, DBH, DCK, DCT, DCTD, DDC, DDO, DEGS1, DEGS2, DGAT1, DGAT2, DGKA, DGKB, DGKD, DGKE, DGKG, DGKH, DGKI, DGKQ, DGKZ, DGUOK, DHDH, DHODH, DHRS3, DHRS4, DHRS4L2, DHRS9, DLAT, DLD, DMGDH, DNMT1, DNMT3A, DNMT3B, DNMT3L, DPYD, DPYS, DTYMK, DUT, EARS2, ECHS1, EHHADH, ENOPH1, ENPP1, ENPP2, ENPP3, ENPP6, ENPP7, ENTPD1, ENTPD2, ENTPD3, ENTPD4, ENTPD5, ENTPD6, ENTPD8, EPHX1, EPHX2, EPRS1, ETNK1, ETNK2, FADS2, FAH, FBP1, FBP2, FECH, FHIT, FLAD1, FMO1, FMO2, FMO3, FMO4, FMO5, FPGT, FTCD, FTH1, FTMT, G6PC1, G6PC2, G6PD, GAA, GAD1, GAD2, GAL3ST1, GALC, GALE, GALK1, GALK2, GALT, GAMT, GANC, GART, GATM, GBA1, GBA3, GBE1, GCAT, GCDH, GCK, GCLC, GCLM, GDA, GFPT1, GFPT2, GFUS, GGT1, GGT5, GGT6, GGT7, GK, GK2, GLA, GLB1, GLDC, GLO1, GLS, GLS2, GLUD1, GLUD2, GLUL, GLYCTK, GMDS, GMPPA, GMPPB, GMPR, GMPR2, GNE, GNMT, GNPAT, GNPDA1, GNPDA2, GNPNAT1, GOT1, GOT2, GPAM, GPD1, GPD1L, GPD2, GPI, GPT, GPT2, GPX1, GPX2, GPX3, GPX4, GPX5, GPX6, GPX7, GRHPR, GSR, GSS, GSTA1, GSTA2, GSTA3, GSTA4, GSTA5, GSTK1, GSTM1, GSTM2, GSTM3, GSTM4, GSTM5, GSTO1, GSTO2, GSTP1, GSTT2, GSTZ1, GUCY1A2, GUCY2C, GUCY2D, GUCY2F, GUK1, GUSB, GYS1, GYS2, HAAO, HADH, HADHA, HADHB, HAGH, HAGHL, HAL, HAO1, HAO2, HCCS, HDC, HEMK1, HEXA, HEXB, HGD, HIBCH, HK1, HK2, HK3, HMBS, HMGCL, HMGCS1, HMGCS2, HMOX1, HMOX2, HNMT, HPD, HPRT1, HYI, ID1, IDH1, IDH2, IL4I1, IMPA1, IMPA2, IMPDH1, IMPDH2, INMT, INPP1, INPP4A, INPP4B, INPP5A, INPP5B, INPP5E, INPPL1, IPMK, IPPK, ISYNA1, ITPA, ITPK1, ITPKA, ITPKB, KHK, KMO, KYNU, L2HGDH, LALBA, LAP3, LCAT, LCMT1, LCMT2, LCT, LDHA, LDHAL6A, LDHAL6B, LDHB, LDHC, LDHD, LIPC, LIPF, LIPG, LPCAT1, LPCAT2, LPGAT1, LPL, LRAT, LTA4H, LTC4S, LYPLA1, LYPLA2, MAOA, MAOB, MARS2, MAT1A, MAT2A, MAT2B, MBOAT1, MBOAT2, MBOAT7, MCEE, MDH1, MDH2, ME1, ME2, ME3, METTL2B, METTL6, MGAM, MGLL, MGST1, MGST2, MGST3, MIF, MINPP1, MIOX, MLYCD, MMAB, MPI, MPST, MTAP, MTHFD1, MTHFD1L, MTHFD2, MTHFD2L, MTMR1, MTMR2, MTMR6, MTMR7, MTR, NADK, NADSYN1, NAGK, NAGS, NAMPT, NANP, NANS, NAT1, NAT2, NEU1, NEU2, NEU3, NEU4, NIT2, NME1, NME1-NME2, NME2, NME3, NME4, NME5, NME6, NME7, NMNAT1, NMNAT2, NMNAT3, NNMT, NNT, NOS1, NOS3, NPL, NPR1, NPR2, NT5C, NT5C1A, NT5C1B, NT5C2, NT5E, NT5M, NUDT12, NUDT2, NUDT5, NUDT9, OAT, OCRL, ODC1, OGDH, OGDHL, OPLAH, OTC, OXCT1, OXCT2, P4HA1, P4HA2, P4HA3, PAFAH1B1, PAFAH1B2, PAFAH1B3, PAFAH2, PAH, PAICS, PAPSS1, PAPSS2, PC, PCCA, PCCB, PCK1, PCK2, PCYT1A, PCYT1B, PCYT2, PDE10A, PDE11A, PDE1A, PDE1B, PDE1C, PDE2A, PDE3A, PDE3B, PDE4A, PDE4B, PDE4D, PDE5A, PDE6A, PDE6B, PDE6C, PDE6D, PDE7A, PDE7B, PDE8A, PDE8B, PDE9A, PDHA1, PDHA2, PDHB, PEMT, PFAS, PFKFB1, PFKFB2, PFKFB3, PFKFB4, PFKL, PFKM, PFKP, PGD, PGM1, PGM2, PGM2L1, PGM3, PGS1, PHGDH, PHOSPHO1, PHPT1, PI4KB, PIK3C2A, PIK3C2B, PIK3C2G, PIK3C3, PIK3CA, PIK3CB, PIK3CD, PIK3CG, PIP4K2B, PIP4K2C, PIP5K1A, PIP5K1B, PIP5K1C, PIPOX, PISD, PKLR, PLA2G10, PLA2G12A, PLA2G12B, PLA2G1B, PLA2G2A, PLA2G2D, PLA2G2E, PLA2G2F, PLA2G3, PLA2G4A, PLA2G4B, PLA2G4E, PLA2G5, PLA2G6, PLA2G7, PLCB1, PLCB2, PLCB3, PLCB4, PLCD1, PLCD3, PLCD4, PLCE1, PLCG1, PLCG2, PLCZ1, PLD1, PLD2, PMM1, PMM2, PNLIP, PNLIPRP1, PNLIPRP2, PNMT, PNPLA3, PNPLA4, PNPT1, POLA1, POLA2, POLD1, POLD3, POLD4, POLE, POLE2, POLE3, POLE4, POLR1A, POLR1B, POLR1C, POLR1D, POLR1E, POLR1H, POLR2A, POLR2B, POLR2C, POLR2D, POLR2F, POLR2G, POLR2H, POLR2I, POLR2J, POLR2J3, POLR2K, POLR2L, POLR3A, POLR3B, POLR3C, POLR3D, POLR3F, POLR3G, POLR3GL, POLR3H, POLR3K, PPAT, PPOX, PRDX6, PRIM1, PRIM2, PRODH, PRODH2, PRPS1, PRPS1L1, PRPS2, PSAT1, PSPH, PTDSS1, PTDSS2, PTEN, PTGDS, PTGES, PTGES2, PTGIS, PTGS1, PTGS2, PYCR1, PYCR2, PYGB, PYGL, PYGM, QPRT, RDH10, RDH11, RDH12, RDH16, RDH5, RDH8, RENBP, RETSAT, RFK, RPE65, RRM1, RRM2, RRM2B, SARDH, SAT1, SAT2, SCLY, SDS, SEPHS1, SEPHS2, SGMS1, SGMS2, SGPL1, SGPP1, SGPP2, SHMT1, SHMT2, SI, SMPD1, SMPD2, SMPD3, SMPD4, SMS, SORD, SPHK1, SPHK2, SPTLC1, SPTLC2, SRM, SRR, SUCLA2, SUCLG1, SUCLG2, SULT1A1, SULT1A2, SULT1A3, SULT1A4, SULT1E1, SULT2B1, SUOX, SYNJ1, SYNJ2, TAT, TBXAS1, TDO2, TH, TK1, TK2, TPH1, TPH2, TPI1, TPMT, TPO, TRDMT1, TREH, TRMT11, TXNDC12, TXNRD1, TXNRD2, TYMS, TYR, TYRP1, UAP1, UCK1, UCK2, UCKL1, UGCG, UGDH, UGP2, UGT1A1, UGT1A10, UGT1A3, UGT1A4, UGT1A5, UGT1A6, UGT1A7, UGT1A8, UGT1A9, UGT2A1, UGT2A3, UGT2B10, UGT2B11, UGT2B15, UGT2B17, UGT2B28, UGT2B4, UGT2B7, UGT8, UMPS, UPB1, UPP1, UPP2, UPRT, UROC1, UROD, UROS, UXS1, WARS1, WARS2, XDH

Column: Table_6.xlsx-Sheet1-Supplementary_table_6_The_protein_and_protein_interaction_of_differently_expressed_metabolism_related_genes_in_STAD
Caption: The DEMRGs were identified using the PPI network in STAD ( Figure 3A and **Supplementary Table 6**)  Click here for additional data file
Genes (165): ACACB, ACO2, ACP1, ACP5, ACSL4, ADCY5, ADH1B, ADH4, ADH7, ADSS2, AGMAT, AGPS, AHCY, AKR1B10, AKR1C1, AKR1C2, AKR1C3, ALDH18A1, ALDH1B1, ALDH3A1, ALDH6A1, ALDOB, ALDOC, AMPD1, AOC3, ASAH1, ASAH2, ASS1, B4GALT1, CAD, CANT1, CES1, CES2, CHDH, CHIA, CKB, CKM, CKMT2, CMPK1, CYP2B6, CYP2C18, CYP3A4, DCK, DGUOK, DNMT1, DTYMK, ENOPH1, ENPP3, ENTPD3, ENTPD5, ENTPD6, EPHX1, EPHX2, EPRS1, FLAD1, FTH1, G6PC1, G6PD, GART, GFPT1, GGT5, GGT6, GLA, GLB1, GLS, GLUL, GNE, GNPAT, GNPDA1, GPI, GPT, GPX3, GSTA1, GSTA2, GSTM1, GSTM5, GUSB, HADH, HADHA, HADHB, HEXB, HK1, HK2, HPRT1, IL4I1, IMPA2, INPP5A, ISYNA1, ITPA, ITPKB, LAP3, LDHA, LDHD, LPCAT1, LPGAT1, LYPLA1, MAOA, MAOB, MARS2, ME1, MTHFD1L, MTHFD2, NME2, NNMT, NPR1, NUDT5, OAT, ODC1, OPLAH, P4HA1, PAFAH1B2, PAICS, PDE2A, PFKFB2, PFKP, PGM2L1, PGM3, PIP5K1A, PLCD1, PNPT1, POLD1, POLD3, POLE3, POLR1A, POLR1B, POLR1C, POLR2B, POLR2H, POLR2K, PRIM2, PRPS1, PSAT1, PSPH, PTDSS1, PTGDS, PTGES2, PTGS1, PYCR1, PYCR2, PYGB, PYGM, RDH12, RRM1, RRM2, RRM2B, SAT1, SAT2, SDS, SEPHS2, SGPL1, SHMT2, SMPD1, SMPD4, SMS, SRM, TK1, TREH, TXNDC12, TXNRD1, TYMS, UCK2, UCKL1, UGT1A10, UGT8, WARS1

Column: Table_6.xlsx-Sheet1-Unnamed_1
Caption: The DEMRGs were identified using the PPI network in STAD ( Figure 3A and **Supplementary Table 6**)  Click here for additional data file
Genes (163): ACACB, ACADS, ACO2, ACP1, ACSL4, ACYP1, ADCY5, ADH1B, ADH4, ADH7, ADSS2, AGMAT, AGPS, AHCY, AKR1B10, AKR1C1, AKR1C2, AKR1C3, ALDH18A1, ALDH1B1, ALDH3A1, ALDH6A1, ALDOB, ALDOC, AMPD2, AOC3, ASAH1, ASAH2, ASS1, BAAT, BLVRB, CA2, CAD, CANT1, CBR1, CES2, CHDH, CHKA, CKB, CKM, CKMT2, CMPK1, CYP2B6, CYP2C18, CYP3A4, DCK, DGUOK, DNMT1, DTYMK, ENOPH1, ENPP3, ENTPD3, ENTPD5, ENTPD6, EPHX2, EPRS1, FLAD1, FTH1, G6PC1, G6PD, GART, GFPT1, GGT5, GGT6, GLA, GLB1, GLS, GLUL, GNE, GNPAT, GNPDA1, GNPNAT1, GPI, GPT, GPX3, GSS, GSTA1, GSTA2, GSTM1, GSTM5, GUSB, HADHA, HADHB, HEXB, HK1, HK2, HPRT1, IMPA2, INPP5A, ISYNA1, ITPA, ITPKB, LAP3, LDHA, LDHD, LPCAT1, LPGAT1, LYPLA1, MAOA, MAOB, MARS2, MBOAT7, ME1, MTHFD1, MTHFD2, NME2, NME4, NPR1, OAT, ODC1, OTC, P4HA1, PAICS, PDE2A, PFKFB2, PFKP, PGM2L1, PIK3CB, PIP5K1A, PLA2G7, PNPT1, POLD1, POLD3, POLE3, POLR1A, POLR1B, POLR1C, POLR2B, POLR2H, POLR2K, PRPS1, PSAT1, PSPH, PTGDS, PTGES2, PTGIS, PTGS1, PYCR1, PYCR2, PYGB, PYGM, RRM1, RRM2, RRM2B, SAT1, SAT2, SDS, SEPHS2, SGPL1, SHMT2, SMPD1, SMS, SRM, TK1, TREH, TXNDC12, TXNRD1, TYMS, UCK2, UCKL1, UGT1A10, UGT8, WARS1

Column: Table_1.xlsx-Sheet1-Supplementary_table_1_The_expression_of_metabolism_related_genes_in_STAD_from_TCGA
Caption: A total of 884 MRGs overlapped between the TCGA ( **Supplementary Table 1**)  Click here for additional data file
Genes (881): AACS, AADAT, AANAT, ABAT, ACAA1, ACAA2, ACACA, ACACB, ACADL, ACADM, ACADS, ACADSB, ACADVL, ACAT1, ACAT2, ACHE, ACMSD, ACO1, ACO2, ACOT12, ACOX1, ACOX3, ACP1, ACP2, ACP3, ACP5, ACP6, ACSL1, ACSL3, ACSL4, ACSL5, ACSL6, ACSM1, ACSM2A, ACSM3, ACSM4, ACSM5, ACSS1, ACSS2, ACSS3, ACY1, ACY3, ACYP1, ACYP2, ADA, ADCY1, ADCY2, ADCY3, ADCY4, ADCY5, ADCY6, ADCY7, ADCY8, ADCY9, ADH1A, ADH1B, ADH1C, ADH4, ADH5, ADH6, ADH7, ADI1, ADK, ADO, ADSL, ADSS1, ADSS2, AFMID, AGK, AGL, AGMAT, AGPAT1, AGPAT2, AGPAT3, AGPAT4, AGPS, AGXT, AGXT2, AHCY, AHCYL1, AHCYL2, AK1, AK2, AK3, AK5, AK7, AKR1A1, AKR1B1, AKR1B10, AKR1C1, AKR1C2, AKR1C3, AKR1C4, ALAD, ALAS1, ALAS2, ALDH18A1, ALDH1A1, ALDH1A2, ALDH1A3, ALDH1B1, ALDH2, ALDH3A1, ALDH3A2, ALDH3B1, ALDH3B2, ALDH4A1, ALDH5A1, ALDH6A1, ALDH7A1, ALDH9A1, ALDOA, ALDOB, ALDOC, ALLC, ALOX12, ALOX12B, ALOX15, ALOX15B, ALOX5, AMD1, AMDHD1, AMDHD2, AMPD1, AMPD2, AMPD3, AMT, AMY1A, AMY1B, AMY1C, AMY2A, AMY2B, ANPEP, AOC2, AOC3, AOX1, APIP, APRT, ARG1, ARG2, ARSA, ASAH1, ASAH2, ASL, ASMT, ASNS, ASPA, ASS1, ATIC, B4GALT1, B4GALT2, B4GALT6, BAAT, BDH1, BDH2, BHMT, BLVRA, BLVRB, BPNT1, BST1, CA1, CA12, CA13, CA14, CA2, CA3, CA4, CA5A, CA5B, CA6, CA7, CA8, CA9, CAD, CANT1, CAT, CBR1, CBR3, CBS, CD38, CDA, CDIPT, CDO1, CDS1, CDS2, CEL, CERK, CES1, CES2, CHAT, CHDH, CHIA, CHKA, CHKB, CHPT1, CHST11, CHST12, CHST13, CKB, CKM, CKMT1A, CKMT1B, CKMT2, CMAS, CMPK1, CMPK2, CNDP1, COMT, COX10, COX15, CP, CPS1, CPT1A, CPT1B, CPT1C, CPT2, CRLS1, CS, CSAD, CTH, CTPS2, CYB5R1, CYB5R3, CYP1A1, CYP1A2, CYP1B1, CYP26A1, CYP26B1, CYP26C1, CYP2A13, CYP2A6, CYP2A7, CYP2B6, CYP2C18, CYP2C19, CYP2C8, CYP2C9, CYP2D6, CYP2E1, CYP2F1, CYP2J2, CYP2S1, CYP2U1, CYP3A4, CYP3A43, CYP3A5, CYP3A7, CYP4A11, CYP4A22, CYP4F2, CYP4F3, DAO, DBH, DCK, DCT, DCTD, DDC, DDO, DEGS1, DEGS2, DGAT1, DGAT2, DGKA, DGKB, DGKD, DGKE, DGKG, DGKH, DGKI, DGKQ, DGKZ, DGUOK, DHDH, DHODH, DHRS3, DHRS4, DHRS4L2, DHRS9, DLAT, DLD, DMGDH, DNMT1, DNMT3A, DNMT3B, DNMT3L, DPYD, DPYS, DTYMK, DUT, EARS2, ECHS1, EHHADH, ENOPH1, ENPP1, ENPP2, ENPP3, ENPP6, ENPP7, ENTPD1, ENTPD2, ENTPD3, ENTPD4, ENTPD5, ENTPD6, ENTPD8, EPHX1, EPHX2, EPRS1, ETNK1, ETNK2, FADS2, FAH, FBP1, FBP2, FECH, FHIT, FLAD1, FMO1, FMO2, FMO3, FMO4, FMO5, FPGT, FTCD, FTH1, FTMT, G6PC1, G6PC2, G6PD, GAA, GAD1, GAD2, GAL3ST1, GALC, GALE, GALK1, GALK2, GALT, GAMT, GANC, GART, GATM, GBA1, GBA3, GBE1, GCAT, GCDH, GCK, GCLC, GCLM, GDA, GFPT1, GFPT2, GFUS, GGT1, GGT5, GGT6, GGT7, GK, GK2, GLA, GLB1, GLDC, GLO1, GLS, GLS2, GLUD1, GLUD2, GLUL, GLYCTK, GMDS, GMPPA, GMPPB, GMPR, GMPR2, GNE, GNMT, GNPAT, GNPDA1, GNPDA2, GNPNAT1, GOT1, GOT2, GPAM, GPD1, GPD1L, GPD2, GPI, GPT, GPT2, GPX1, GPX2, GPX3, GPX4, GPX5, GPX6, GPX7, GRHPR, GSR, GSS, GSTA1, GSTA2, GSTA3, GSTA4, GSTA5, GSTK1, GSTM1, GSTM2, GSTM3, GSTM4, GSTM5, GSTO1, GSTO2, GSTP1, GSTT2, GSTZ1, GUCY1A2, GUCY2C, GUCY2D, GUCY2F, GUK1, GUSB, GYS1, GYS2, HAAO, HADH, HADHA, HADHB, HAGH, HAGHL, HAL, HAO1, HAO2, HCCS, HDC, HEMK1, HEXA, HEXB, HGD, HIBCH, HK1, HK2, HK3, HMBS, HMGCL, HMGCS1, HMGCS2, HMOX1, HMOX2, HNMT, HPD, HPRT1, HYI, IDH1, IDH2, IL4I1, IMPA1, IMPA2, IMPDH1, IMPDH2, INMT, INPP1, INPP4A, INPP4B, INPP5A, INPP5B, INPP5E, INPPL1, IPMK, IPPK, ISYNA1, ITPA, ITPK1, ITPKA, ITPKB, KHK, KMO, KYNU, L2HGDH, LALBA, LAP3, LCAT, LCMT1, LCMT2, LCT, LDHA, LDHAL6A, LDHAL6B, LDHB, LDHC, LDHD, LIPC, LIPF, LIPG, LPCAT1, LPCAT2, LPGAT1, LPL, LRAT, LTA4H, LTC4S, LYPLA1, LYPLA2, MAOA, MAOB, MARS2, MAT1A, MAT2A, MAT2B, MBOAT1, MBOAT2, MBOAT7, MCEE, MDH1, MDH2, ME1, ME2, ME3, METTL2B, METTL6, MGAM, MGLL, MGST1, MGST2, MGST3, MIF, MINPP1, MIOX, MLYCD, MMAB, MPI, MPST, MTAP, MTHFD1, MTHFD1L, MTHFD2, MTHFD2L, MTMR1, MTMR2, MTMR6, MTMR7, MTR, NADK, NADSYN1, NAGK, NAGS, NAMPT, NANP, NANS, NAT1, NAT2, NEU1, NEU2, NEU3, NEU4, NIT2, NME1, NME1-NME2, NME2, NME3, NME4, NME5, NME6, NME7, NMNAT1, NMNAT2, NMNAT3, NNMT, NNT, NOS1, NOS3, NPL, NPR1, NPR2, NT5C, NT5C1A, NT5C1B, NT5C2, NT5E, NT5M, NUDT12, NUDT2, NUDT5, NUDT9, OAT, OCRL, ODC1, OGDH, OGDHL, OPLAH, OTC, OXCT1, OXCT2, P4HA1, P4HA2, P4HA3, PAFAH1B1, PAFAH1B2, PAFAH1B3, PAFAH2, PAH, PAICS, PAPSS1, PAPSS2, PC, PCCA, PCCB, PCK1, PCK2, PCYT1A, PCYT1B, PCYT2, PDE10A, PDE11A, PDE1A, PDE1B, PDE1C, PDE2A, PDE3A, PDE3B, PDE4A, PDE4B, PDE4D, PDE5A, PDE6A, PDE6B, PDE6C, PDE6D, PDE7A, PDE7B, PDE8A, PDE8B, PDE9A, PDHA1, PDHA2, PDHB, PEMT, PFAS, PFKFB1, PFKFB2, PFKFB3, PFKFB4, PFKL, PFKM, PFKP, PGD, PGM1, PGM2, PGM2L1, PGM3, PGS1, PHGDH, PHOSPHO1, PHPT1, PI4KB, PIK3C2A, PIK3C2B, PIK3C2G, PIK3C3, PIK3CA, PIK3CB, PIK3CD, PIK3CG, PIP4K2B, PIP4K2C, PIP5K1A, PIP5K1B, PIP5K1C, PIPOX, PISD, PKLR, PLA2G10, PLA2G12A, PLA2G12B, PLA2G1B, PLA2G2A, PLA2G2D, PLA2G2E, PLA2G2F, PLA2G3, PLA2G4A, PLA2G4B, PLA2G4E, PLA2G5, PLA2G6, PLA2G7, PLCB1, PLCB2, PLCB3, PLCB4, PLCD1, PLCD3, PLCD4, PLCE1, PLCG1, PLCG2, PLCZ1, PLD1, PLD2, PMM1, PMM2, PNLIP, PNLIPRP1, PNLIPRP2, PNMT, PNPLA3, PNPLA4, PNPT1, POLA1, POLA2, POLD1, POLD3, POLD4, POLE, POLE2, POLE3, POLE4, POLR1A, POLR1B, POLR1C, POLR1D, POLR1E, POLR1H, POLR2A, POLR2B, POLR2C, POLR2D, POLR2F, POLR2G, POLR2H, POLR2I, POLR2J, POLR2J3, POLR2K, POLR2L, POLR3A, POLR3B, POLR3C, POLR3D, POLR3F, POLR3G, POLR3GL, POLR3H, POLR3K, PPAT, PPOX, PRDX6, PRIM1, PRIM2, PRODH, PRODH2, PRPS1, PRPS1L1, PRPS2, PSAT1, PSPH, PTDSS1, PTDSS2, PTEN, PTGDS, PTGES, PTGES2, PTGIS, PTGS1, PTGS2, PYCR1, PYCR2, PYGB, PYGL, PYGM, QPRT, RDH10, RDH11, RDH12, RDH16, RDH5, RDH8, RENBP, RETSAT, RFK, RPE65, RRM1, RRM2, RRM2B, SARDH, SAT1, SAT2, SCLY, SDS, SEPHS1, SEPHS2, SGMS1, SGMS2, SGPL1, SGPP1, SGPP2, SHMT1, SHMT2, SI, SMPD1, SMPD2, SMPD3, SMPD4, SMS, SORD, SPHK1, SPHK2, SPTLC1, SPTLC2, SRM, SRR, SUCLA2, SUCLG1, SUCLG2, SULT1A1, SULT1A2, SULT1A3, SULT1A4, SULT1E1, SULT2B1, SUOX, SYNJ1, SYNJ2, TAT, TBXAS1, TDO2, TH, TK1, TK2, TPH1, TPH2, TPI1, TPMT, TPO, TRDMT1, TREH, TRMT11, TXNDC12, TXNRD1, TXNRD2, TYMS, TYR, TYRP1, UAP1, UCK1, UCK2, UCKL1, UGCG, UGDH, UGP2, UGT1A1, UGT1A10, UGT1A3, UGT1A4, UGT1A5, UGT1A6, UGT1A7, UGT1A8, UGT1A9, UGT2A1, UGT2A3, UGT2B10, UGT2B11, UGT2B15, UGT2B17, UGT2B28, UGT2B4, UGT2B7, UGT8, UMPS, UPB1, UPP1, UPP2, UPRT, UROC1, UROD, UROS, UXS1, WARS1, WARS2, XDH

Column: Table_3.xlsx-Sheet1-Supplementary_table_3_The_differently_expressed_metabolism_related_genes_between_tumor_tissues_and_normal_tissues_in_STAD_from_TCGA
Caption: DEMRGs between tumor and normal tissues based on TCGA data ( Figure 1 and **Supplementary Table 3**)  Click here for additional data file
Genes (184): ACACB, ACADS, ACO2, ACP1, ACP5, ACSL4, ACYP1, ADCY5, ADH1B, ADH4, ADH7, ADSS2, AGMAT, AGPS, AHCY, AKR1B10, AKR1C1, AKR1C2, AKR1C3, ALDH18A1, ALDH1B1, ALDH3A1, ALDH6A1, ALDOB, ALDOC, AMPD1, AMPD2, AOC3, ASAH1, ASAH2, ASS1, B4GALT1, BAAT, BLVRB, CA2, CAD, CANT1, CBR1, CES1, CES2, CHDH, CHIA, CHKA, CHST13, CKB, CKM, CKMT2, CMPK1, CYP2B6, CYP2C18, CYP3A4, DCK, DGUOK, DNMT1, DTYMK, ENOPH1, ENPP3, ENTPD3, ENTPD5, ENTPD6, EPHX1, EPHX2, EPRS1, ETNK1, FLAD1, FTH1, G6PC1, G6PD, GART, GFPT1, GGT5, GGT6, GLA, GLB1, GLS, GLUL, GNE, GNPAT, GNPDA1, GNPNAT1, GPI, GPT, GPX3, GSS, GSTA1, GSTA2, GSTM1, GSTM5, GUSB, HADH, HADHA, HADHB, HEXB, HK1, HK2, HPRT1, IL4I1, IMPA2, INPP5A, ISYNA1, ITPA, ITPKB, LAP3, LDHA, LDHD, LPCAT1, LPGAT1, LYPLA1, MAOA, MAOB, MARS2, MBOAT7, ME1, MTHFD1, MTHFD1L, MTHFD2, NME2, NME4, NNMT, NPR1, NUDT5, OAT, ODC1, OPLAH, OTC, P4HA1, PAFAH1B2, PAICS, PDE2A, PFKFB2, PFKP, PGM2L1, PGM3, PIK3CB, PIP5K1A, PLA2G7, PLCD1, PNPT1, POLD1, POLD3, POLE3, POLR1A, POLR1B, POLR1C, POLR2B, POLR2H, POLR2K, PRIM2, PRPS1, PSAT1, PSPH, PTDSS1, PTGDS, PTGES2, PTGIS, PTGS1, PYCR1, PYCR2, PYGB, PYGM, RDH12, RRM1, RRM2, RRM2B, SAT1, SAT2, SDS, SEPHS2, SGPL1, SHMT2, SMPD1, SMPD4, SMS, SRM, TK1, TREH, TXNDC12, TXNRD1, TYMS, UCK2, UCKL1, UGT1A10, UGT8, WARS1

Column: Table_14.xlsx-Sheet1-Supplementary_table_14_The_different_expressed_immune_related_genes_between_high_riskscore_group_and_low_riskscore_group_in_STAD
Caption: low-risk score groups, including 10 downregulated and 183 upregulated IRGs ( Figure 7E and **Supplementary Table 14**)  Click here for additional data file
Genes (189): ACKR1, ADCYAP1R1, ADIPOQ, ADRB2, AGTR1, AMHR2, ANGPTL1, ANGPTL5, ANGPTL7, APOD, AR, AVPR1A, AVPR2, BMP3, BMP5, BMPR1B, BPI, C7, CALCA, CALCR, CCL14, CCL16, CCL19, CCL23, CCR9, CD1A, CD1C, CD1E, CD22, CGB5, CGB7, CHGA, CHGB, CMA1, CMTM5, CNTF, CNTFR, COLEC12, CR2, CRABP1, CRHR2, CRLF1, CRLF2, CTF1, CTSG, CX3CR1, CXCL17, CXCR5, CYSLTR1, DES, DKK1, EGF, ELANE, ESR1, ESRRG, FABP4, FGF10, FGF13, FGF14, FGF2, FGF20, FGF5, FGF7, FGF8, FLT3, GALR3, GCGR, GDF1, GDF10, GDF3, GDF5, GDF6, GDF7, GDNF, GFAP, GHR, GHRL, GKN1, GLP1R, GLP2R, GPER1, GPR17, GREM2, GRP, HGF, HTR3A, IFNG, IFNL1, IGF1, IL17A, IL17B, IL31RA, IL33, IL33R, IL37, IL5RA, INHA, KL, LCN10, LCN6, LCNL1, LEFTY2, LHCGR, LTF, MAPT, MASP1, MC2R, MLNR, MPO, MSTN, NDP, NGF, NGFR, NOS1, NOX5, NPPC, NPR3, NPY, NR1H4, NRG1, NRG2, NRG3, NRG4, NTF4, NTS, OGN, PAK3, PAK5, PCSK1, PCSK2, PDGFRL, PDIA2, PENK, PGR, PLXNA4, PMP2, PNOC, POMC, PRL, PRLHR, PROK1, PSPN, PTGER1, PTGER3, PTGFR, PTH1R, PTHLH, PTN, PTX3, R3HDML, RAET1E, RAET1G, RBP5, RBP7, RNASE3, ROBO2, RORB, RXFP1, RXRG, S100Z, SCG2, SCT, SCTR, SEMA3D, SEMA3E, SEMA6D, SFTPD, SHC4, SLC22A17, SLIT2, SST, STAB2, TAC1, TACR1, TAFA2, TAFA3, TAFA4, THPO, TMSB15A, TNFRSF13B, TNFSF18, TSLP, UCN3, UTS2B, VEGFD, VIP, VIPR2, VTN, XCR1
